Gene lists read by software from the paper's tables and supplementary files (Rummagene). Names were converted to human gene symbols, whatever the organism studied; row order is not kept.

Genes (1955): NQO2 CD40LG CPN2 FXYD5 KYAT1 RAB1A EDA2R NPTX2 DCC PPIC PCSK9 CPVL IL2RB NAGPA IL11RA MAGI2 LYPD3 ALCAM BANK1 CREB3L4 IRAG1 IGFBP7 KLK11 ANXA4 BST1 TGM3 PAM BDH2 POLM GPR158 CASP8 ATRN PSG7 CA6 BPIFB2 PIN4 DNAJC21 HPSE VEGFA VTA1 TREH MARK3 CRISP2 CRIP2 ACOX1 GP1BA IGSF21 GNPNAT1 SCLY PROS1 XXYLT1 DKKL1 CXCL1 ALPG SUSD2 ADAMTSL1 PLA2G4A IGLL1 LGALS3 GIT1 APOBR CCL11 CD4 TCEA2 ADA2 VEGFC CASP1 CD200R1 ENTPD2 FAS SAXO6 PAMR1 EPHA4 IL7R SIGLEC1 PRKG1 TESC PPME1 MATN2 RCN1 LILRB1 EVA1C BTD FCN3 FGFBP3 LACRT CD28 AMY2B CNTFR ATG4A MYZAP FABP6 PMM2 TACC3 YOD1 PSME1 CNP GNAS IDUA TLR4 CCL17 SMAP1 IL27RA PTPRS KITLG MTHFS SEL1L ADH1A KLK3 CRTAC1 GPNMB ITGB6 TSPAN8 EHBP1 FRZB LYZ FCRL6 PDLIM7 DPY30 DEFB104A PSG5 ADAMTS4 ICAM1 AFP AMIGO1 MUC13 ASGR2 SERPINE2 ACYP1 TEF TNFAIP8 CDHR5 LCN15 SARS2 FUT5 FABP4 CLEC11A PRSS2 CBLN4 RABGAP1L CTSS PDIA5 RRM2 SEMA3E USP28 A2ML1 ZP3 MUC16 LHB DLL1 TRDMT1 GDNF HGFAC PNLIPRP2 MPG VWA1 TXNDC15 TCN2 MAX PLAAT2 TTL PNP C1S IL10RB HSD17B14 CTRL RCAN1 THG1L CHGB HTATIP2 CLMP SLAMF8 BRSK2 IFIT3 CALB2 LCN1 GPIHBP1 CFHR5 IL12A RTN4R SERPINB13 DBI CRELD1 PLEKHA1 LPA MIA AHSG QPCT NADK SPON1 PROK2 MAPRE1 DSG2 SEMA3C CCDC134 LRRC38 VSIG4 ECHS1 SIGLEC10 ECHDC3 EGF KIAA1549L LY75 FABP5 ADI1 CLN5 IDI2 TAGLN2 THBS2 RNF43 CCN3 FHIT CANT1 NT5C3B PDLIM1 DPP6 TFPI2 FABP3 NAPG TPK1 TGFB2 RPE ASPH ROBO1 DNAJB6 ESS2 LRRC37A2 KPNA6 PSAT1 ITGAV CCN4 NETO1 NUDT16 MEP1A C1QL2 PRKCSH CHM TLR1 PRCP DYNLL2 B4GALT6 CD300LF WFDC5 ITGA6 CXCL13 HS6ST2 CXCL9 ECI2 CALCOCO2 APMAP RBPMS2 CST5 SESTD1 ICAM5 HGD CDH5 POR TNFSF8 METTL24 SHMT1 B4GALT2 HEXIM1 CD72 ADAMTS8 RGMB GALNT13 GAA PI3 PSMB4 CFHR3 TFF2 IL20 ADGRE1 MGMT TNFAIP6 SHPK CPM TNC ANXA7 PLTP ARHGAP45 MINPP1 MXRA8 PLAU NMI RGS18 TMEM132A SPRY2 LDLRAP1 AMOTL2 FCER2 RET FGG PCYOX1 GGPS1 FLT3 FSHB INPP5B NRP1 IL12RB1 HSBP1 LAMP2 NT5DC3 COL3A1 ST8SIA6 KLK10 C8G HTRA1 AMY2A LAMC2 SULT2A1 FABP2 SMPD1 ARL4D FOXO1 ARHGEF25 PCSK2 ADAMTS5 DPT ADGRD1 HS3ST3B1 UNC5D VCAM1 LYSMD3 PXDNL KRT20 ISLR2 XG CD83 CC2D1A SUSD5 FUT3 CNTN2 CD300C LZTFL1 FGFR2 CCL28 HP CSPG4 TTF2 ITGA11 ALAD MRC2 GSTA1 WFIKKN1 CFI COL6A3 HSP90B1 RASSF2 PCSK1 OLFM2 CD2AP GKN2 F2 CDH1 RAB22A CASS4 MCEMP1 CARHSP1 HIBCH APBB1IP SCARB2 FCAMR TIGAR SNX2 PODXL2 LGALSL ALDH3A1 MAP2 A4GNT SERPINI2 KLB ENTPD6 DLL4 INSL3 AXL F13B RSPO1 PDHX CCDC50 IGDCC4 FCGR2A CCL13 CCL20 AGXT S100P F11 UMOD ITGB2 ST8SIA1 LEAP2 B3GNT2 NEO1 CFHR4 EPHB4 SWAP70 GSR DNMBP SHH NCAM2 CLUL1 ALDH5A1 ATP5IF1 LGALS4 NUB1 FGFBP2 PTX3 IL22 PDCD6IP SUMO3 OXCT1 PACS2 IL10RA COMT CYTL1 ACAA1 GZMH CA1 BCAN VSIG10 DNAJB1 RTN4IP1 AHCY CPOX UROS PPCS ART4 XPNPEP2 VSIG10L EGLN1 AP2A2 SERPINI1 LRP11 SEPSECS SCAMP3 VSIG2 TNFRSF17 TAPBPL TNFSF15 FGF5 CEL IMMT TNFRSF21 TSTD1 SMARCA2 CHGA SIRT5 AOC2 COL10A1 ROR2 MTHFSD LCN2 LAP3 ASAH2 FOXO3 PIK3AP1 NME2 CTSZ WFDC2 CD5 PSAP GRAP2 FAIM SV2A SNX1 NPL MTUS1 GBP4 GUK1 PKN3 TGFBI ANKMY2 CLIC5 CHST11 ASPN PSRC1 SERPINA12 C1QTNF3 C1R F9 CSGALNACT2 GRIK2 RPS6KA1 IGSF9 CLPS IL5RA SDK2 ACP1 B3GNT7 GRHPR CTSB OGA POSTN GC OSCAR SLITRK5 NPW SBDS FAM3B PZP IMPA1 SPINK7 MYBPC1 PENK LXN GFRA2 S100A13 TMEM132B KLC1 INSR IL1R1 SNUPN CHST4 GPX7 SPINT3 SEMA7A FGF23 GSTO1 COL6A1 CD302 BAIAP2 RNPEP SYTL4 PIANP TIRAP DCLK1 ADGRG2 CSF2 HMOX2 ADAMTS15 TIMP2 YWHAB CPQ ANKRD27 XCL1 C2CD2L VTI1B AKR7A2 REXO2 CEACAM19 TBC1D23 SERPINB1 TSSC4 GALP MAPK8 LY6D CETN3 CELSR2 SNCG PILRB ADH1C DNAJC6 PLA2G2A OLFML3 CHL1 HGF VAV3 TFF1 CD244 CEBPB SCGN PPP1R14D S100A7 RNASE4 ENO3 CLEC5A SPINT1 NQO1 TXNL4B PDGFRL CHRDL2 CTBS TNFSF13 NDST1 DKK3 S100A2 TMEM9 SAT2 C1QC FCRL5 INHBC TAX1BP3 S100A14 NOS2 SDCCAG8 CCN2 DKK4 CMPK1 ACE2 KAZALD1 NID1 MCFD2 TNFRSF13B SPARCL1 CRYGD CDH6 HEBP1 RAB21 PLEKHA7 MGAT2 CPLX1 MILR1 TAFA5 CAT TNFSF14 ZG16B SLAMF1 REEP4 MRC1 FOLR2 CST3 CTRB1 NCR1 CCDC126 PLXNB2 KLRK1 CALCB SPACA5 SSC4D RNASE1 SCG2 CA5A TEC MPO FBLN5 BMPER TDRKH ITIH3 LILRA3 CD8A CAPG BPNT2 SERPINB6 PLEK IGFBP2 CTSE ADAMTSL5 C1QA HSDL2 IGFBPL1 CSRP1 LTA4H MCF2L LAG3 ZBTB16 APOA1 ENPP7 ANPEP GPR37 CPTP KRT19 NAXE CRADD JPT2 CRYBB1 MUC2 ERI1 FCER1A PCNP TNFRSF11A NAPRT PSME2 LAIR2 CD209 ALDH3B1 NPPB NECTIN4 SDSL IFNGR2 HSPA2 GCA FURIN PTPRM HADH AGR2 DNER PTPRC ACP6 AGT ENPP6 SIGLEC8 CRYZL1 VOPP1 PPIL1 USP8 ACADVL ISOC1 DUT CHMP1A APOBEC3G SERPINH1 RBP1 DDI2 ACRV1 PPP2R5A LGALS7 PEX14 GMPR PDZD2 WASF1 TLL1 MINDY1 FER CD109 SERPINA9 ACAP2 PLA2G12B IL36G NEXN COMP DCTPP1 CRYBB2 STAT3 RPL12 IL6ST DSG3 NEGR1 IL10 GPR15LG EPHX2 MGAT1 MET MAPK9 KLHL41 NTN1 KYAT3 CPA4 CPE LRTM2 PRTN3 GZMK MBL2 STAB2 MTIF3 FKBP7 FADD CNPY4 HPCAL1 HRG PATE4 KIR2DS4 CFL2 PTPRB FARSA TNFRSF11B IFI30 SAA1 THYN1 NAGK KRT5 GP6 C1QTNF1 CPZ ANGPTL4 POGLUT3 ZYX MYORG CD200 KLRB1 LIPN APEX1 FCRLB LRIG1 CD79B PCOLCE EXTL1 NT5M RLN2 LYVE1 PLCG2 DSCAM FCN2 PNLIPRP1 FLT4 CA4 PRSS53 LYPLAL1 CD160 SERPINA11 TWF2 FH THPO CXCL6 HAPLN4 SLITRK3 PROC FAP KIR2DL2 MAGED1 WWP2 IFI16 LUZP2 PREP PCDH12 FAM3C ENO2 LAMB1 CCNH SNX18 AKR1B1 HDGFL3 ACADM HDHD3 BGN MST1 BNIP3L PROK1 COQ7 FABP1 SLITRK2 RPL14 NTRK3 NCS1 EIF1AD NSF ERMAP PTPRZ1 ANTXR2 C1QTNF6 RECK PXN CILP CPB2 FBP2 CD300A FCGR3B MMP12 POGLUT1 RTP4 TMEM25 AK1 ADAMTSL2 SELL CRTAM HSPG2 DRAXIN CCL14 THSD1 PRTFDC1 PDCD1 DKK1 LRRN1 IGFBP1 PIR LDHB RAB11FIP3 PADI2 FCRL4 RARRES1 CCL16 RFESD VMO1 SEZ6L2 GCHFR PMVK IL18 FAM234B IL6R DPP4 IL1RN UGT1A1 ESD PKP2 PEPD FTL C1QTNF5 PDLIM4 STARD5 BOC IFNL1 TRAF2 COL6A2 RNASET2 VTCN1 NT5C3A AOC1 NUDT2 CDKN1B QSOX1 CSF2RB FN1 KLRD1 DAPK2 CA13 SECTM1 APOE GAS6 SFTPD FKBP1B SIGLEC6 CBS CDNF PTN CNPY3 CDCP1 LILRB3 FAM13A DPP7 IL19 AKR1A1 PRSS22 C2orf69 SPTLC1 DNM1 THBD MEGF11 HBEGF ESM1 PTGFRN ECI1 VAMP8 ARG1 GNMT GFRA1 NRCAM IL1RAP GDF15 FASN PSMD9 ELMO1 CCL23 C1orf198 CADM3 ITIH2 SEC31A NCAM1 APP MANSC1 OTC COLEC11 LCP1 ARRB1 EFNB2 F5 PTS AAMDC EPHA1 GPA33 ARSB SLIT2 CTSC TSC22D1 ADH4 FTCD FGFBP1 TTN EPS8L2 CLEC10A ADAMTS13 CELA2A ACE KL HS6ST3 FCAR SOST CRYM ANXA11 CNDP1 PGLYRP4 RNASE10 ADH6 TOP2B APCS CD22 P4HB PHACTR2 RNASE2 NAAA FAM171B TRIM5 SPINK8 COL2A1 CXCL11 LIPF BPIFA2 MDH1 KLKB1 CXCL12 MIF MAPK13 ADAM22 CEACAM6 MERTK ERAP2 GLRX2 CHST9 MX1 VCPKMT CEACAM8 IFNLR1 PHEX PECAM1 S100A12 COL5A1 ERP29 NELL2 WFDC1 SFTPB SAA2 CD177 RAB2B SMPDL3A KCTD5 PDE4A TGFBR1 GFRAL IL33R EGFL6 CD74 SUMF2 PPA2 OGN SRL FSTL1 KLK8 GALNT3 PLXNC1 CNTNAP4 KLK4 TNFRSF10B FCRL3 PEBP1 HPGDS EFNA1 ADGRE2 CTRB2 PRR4 KLK1 C4BPB PCSK7 CTF1 PDGFRA MAPKAPK2 VTN F8 ISG15 FAM3D DSC2 NFE2 SERPINB8 UBLCP1 IPCEF1 CRYZ APOB TNFRSF1A EPHA2 CASP3 BPHL CCM2 EMILIN3 C1GALT1C1 DDHD2 ULK3 UBASH3B BLVRA CEP170 TLE5 VIM CACNB3 PLXNA1 TES DEFA5 PKDCC LIF PTPN9 IDO1 STXBP1 EPO VSTM2L MMP1 CLEC1B MANF MME APOH PON2 SIGLEC12 SNAP29 MANSC4 HAVCR2 SUGP1 PLSCR3 CD36 PDCD1LG2 PCDH9 BCAT1 MMP3 UBXN2B PDGFD MFAP4 FCN1 BMP10 PIP ITGAX ANG NFU1 ICAM4 FXN CCDC80 ADGRF5 MARCO CST1 TF CNTN3 LECT2 NPTX1 GCKR FKBP4 NUCB1 B3GLCT SMOC1 NID2 LRRTM4 CD276 SERPING1 B3GNT8 SERPINA1 IL18R1 CCL15 LIFR SDF2 ITIH5 HS6ST1 CD59 COCH ADD1 NOG ABO EDA ARB2A GALNT2 NNMT GBP2 SLAMF6 TAGLN CLEC4A TARBP2 PPP1CC ANGPT2 CR2 PPIE CGREF1 NT5E IL13RA1 CA8 SERPINB9 GFUS FAM20A GP2 AXIN1 CPXM2 ATXN3 NAGLU OXT FLT3LG GLIPR2 GCLM TPI1 FASLG RSPO4 ITGA2 PPA1 LZIC ALDOC PAEP FBP1 CSF3 SMOC2 CREG1 CST2 APOA5 GGCT KLK15 EDDM3B BLNK KLK13 SFRP4 CD84 SPINK6 ACRBP FKBP2 CPPED1 TBCE IL17RA WFIKKN2 MAN2B2 LAMP1 CCL27 NPNT CNTN1 CHI3L2 IL1R2 ABLIM3 PRDX6 CHRD CYRIB LAIR1 SIGLEC5 PTK7 PCDH1 DTD2 CCL18 CNTN5 CYB5D2 NDE1 ANXA5 CRISPLD2 PRSS1 NSFL1C MYDGF POLI FGF2 CLEC6A CDH17 POF1B ACHE EFNA3 H6PD PRELP LYZL2 PADI4 SEMA3G CDC27 EVI5 SIL1 F7 PODXL LPO GIMAP7 IL15RA ACP5 LGALS9 PLCG1 PFKM SPRR3 ENPP5 TCN1 NFKBIE EGFLAM C7 TRIM3 SOD3 C6orf58 FSTL4 DLK1 MMP8 SLITRK1 RRM2B NHERF2 PLAT APOF EPPK1 TFRC RBP7 MDGA1 KIR3DS1 SPINT2 DCN TSG101 NRP2 GRPEL1 LTBR PTHLH TREM1 ADGRG1 IL16 SFTPA2 CD46 ERAP1 TIGIT PPID NMRK1 ANXA2 SRPX CLU PIGR CST4 ATXN10 INSL5 AKR1C4 IGF2R TMPRSS15 IL20RA MMP7 CYB5R2 FOLR3 CD226 S100A4 TP53I3 CDON PRDX3 LEPR PDGFRB ATRAID RSPO3 CEACAM20 LRRC15 PLXNA4 PAXX TRIM25 TBCB LDHA ADAM12 TDP1 VPS26A SORCS1 RELT HEXIM2 PSMB1 HBQ1 CBLIF LTBP2 VSIR SH2D1A CAMKK1 EDAR KIR2DL4 SIRPB1 SAMD9L CRACR2A MCEE PPT1 TPST2 SH3GLB2 GREM1 ENAH SIGLEC9 FGFR3 GM2A SERPINB4 NIT1 REG1B WWOX SORD POFUT3 ITIH1 LILRA2 TIMP4 CLEC4C VWC2 ERO1B CCS RPA2 ECM1 BIN1 FCRL2 CDHR1 RIPK2 CAMP CSF1 CD27 NMT2 ENOX2 GLCE ADM PLCB2 CCL3 SERPINB5 DNAJB9 SERPINF2 AMBN LGMN GALNT16 SULT1A3 TMED8 ODAM CCND2 ATXN2L MANBA GNPDA1 SCARF1 CD14 ENPEP UGT1A6 LGALS2 ENTPD5 ACAT2 HHIP SHANK3 EIF2AK3 LAT2 SGSH FABP9 HK2 CLSTN2 MPPED2 PTPRK CFD CPB1 DBNL MOCS2 HAGH DNAJB12 ACAN CPNE1 OBP2B KYNU PSMD5 PLAUR COMMD1 CD38 PRND IDI1 RARRES2 PRKCA TNFSF13B RABEP1 PRAP1 TREML2 LGALS1 PLA2G1B S100A16 B4GALT1 SFRP1 NTNG1 GPC5 CA11 TK1 RNF149 CD6 IBSP PDLIM5 ARHGAP25 LCT NOS1 PLXDC2 SIAE ST3GAL1 WASHC3 ANXA1 CHRDL1 MEPE KLK14 SIGLEC7 CXCL5 SMAD3 NTF3 ENG PON1 MCAM STAMBPL1 SCGB3A2 SYK SNX15 GFAP IL31RA SELP TGM4 TMPRSS11D CFH NT5C EDN1 WFDC12 CLINT1 SERPINA6 OPLAH ACVRL1 HIP1 SEMA4A CA2 JUND TBC1D17 SPOCK2 SNX9 STX7 CCT5 NPPA ARL2BP IL12B SLC39A14 MAP1LC3A SRA1 EPGN PARP1 CCL21 EFEMP1 FCMR ERBB4 APOL3 PGLYRP1 NFKB1 OAF PRSS27 AARSD1 MAPRE2 MDK SNX8 ACY3 LCAT STX8 C1QTNF9 AIF1L SCGB3A1 PRSS57 GCNT1 KRT18 S100A6 CADM1 TYMP SH3BGRL2 TSPYL1 FGR REG3G ACADSB TNFRSF1B CRABP2 PHPT1 ROBO4 TEK ACYP2 ST6GAL1 KCNAB2 AZGP1 IGSF8 CD7 GHR S100G UPP1 MASP1 C5 PPP1R1A PTGES2 CCL8 ARSA FOXJ3 DAPP1 CRNN LAMA4 EVL CTSO CYB5A ZBP1 LILRB5 RBP5 GLRX FLRT2 BCAM TPPP3 ELANE SIRPA OSMR ITPA THBS4 GOLM1 CINP REG1A SEMA5A SERPINA7 HEXB ALKBH3 CIT IGLON5 SMAD1 CHST12 CLEC4D DTYMK APLP2 GATM ARF4 EPHB1 GLRX3 CD274 SEZ6L UBE2L6 SLC27A4 ROR1 IVD LGALS3BP PSTPIP2 BMP6 STIM1 LILRA5 ADAMTS1 MYOM3 GRN ECH1 ASRGL1 ASAH1 MSMP EDIL3 DTD1 MXRA7 RRM1 AKR7L MFGE8 TGOLN2 CHST15 FIS1 ZPR1 SH3BP2 FJX1 VWF CEACAM21 BMP7 HOMER2 RNASE6 CDHR2 KLK7 AOC3 TIMD4 CHMP6 TIMP3 STK4 CHI3L1 SDHB AZU1 CNRIP1 XRCC4 HYAL1 ADIPOQ AGRN SF3B4 HBZ SMTN EPHA10 LY96 MAMDC2 APOL1 CBLN1 CTHRC1 M6PR CCL25 SGK3 LTBP3 GPC1 MYOC VWC2L GMPR2 ABHD14B TCL1A C6 FCRL1 METAP1 SVEP1 CCL5 SEPTIN8 FES NPDC1 MAPK12 LAYN USP15 OCLN DDT DNPH1 TNFRSF9 C3 CES1 FAH CST7 GRP GSTP1 PCDH7 MPST SELPLG MGP ERN1 CPXM1 LSP1 SAA4 C1orf116 TPM4 UCMA DARS2 ADA LRPAP1 DLG3 NUDT5 FLRT3 GGH CCL22 GAS1 VEGFD SLC4A1 EPB41 PLXNB3 ST6GALNAC6 CD93 PTPRN2 LILRB2 BDNF IL17C REG4 FGL1 ELOA LGALS8 CLGN DLK2 ADSS1 KNG1 CCL7 SPATA20 SYAP1 GLA TLR2 LBP IL18RAP IL22RA1 IRF3 BOLA1 NECTIN2 MAN1C1 PXDN ITPKA LSAMP DIPK2B STC2 BCL2L15 CA3 B3GALT6 NAP1L4 KDR LEFTY2 DCBLD2 FUT8 TBCA RAD23B ARL3 GNLY NCAN OPHN1 RGMA EGFR MMP9 PSG1 UROD DRC8 NPHS1 DCTD HTN3 ITGB5 LILRA4 F2R PGLYRP2 PCBP2 PRXL2A TACSTD2 RAB6B GNPTG NMB PECR UNC5B PM20D1 LARGE1 TGM2 SEMA6B IGFBP6 SBSN ADGRB3 TMEM132D BLMH ADAM15 FLII VNN2 PROCR IGFBP5 PF4V1 MGAT4B KIT IST1 APOD AKT3 NTM CD58 SPINK1 DTX3 PILRA BRAP MATN4 LRP4 CTSV SULT1A1 SERPINA5 CNTNAP2 IGHMBP2 FCGR3A TNFRSF6B SRI FKBP5 VSNL1 SLITRK6 PPP1R14A IL34 NBL1 XCL2 KIRREL2 IGFBP4 BSG CMC1 F10 WIF1 GGACT NPTXR CD48 CDH2 SIRPG SERPINA4 SCRN1 EIF2AK2 IGFBP3 CNN1 AHNAK CFP TXNDC5 ARFIP1 SERPINA3 CRLF1 ETFA HNMT SLAMF7 CASP9 CLEC12A LOXL3 SAR1A PHLDB1 FOLH1 NLGN1 CNTN4 MZB1 MSLN IGFLR1 RETN LYAR KLK12 UXS1 TEX101 IDS GSTZ1 AP3B1 HAVCR1 CTSF NFASC MYOM2 NELL1 IQGAP2 UBE2F SDC1 AMIGO2 PRG2 GLTPD2 PGLYRP3 VTI1A TBCC RNASE3 ALDH1A1 THOP1 CD33 DNAJB14 ADAM8 UGDH TSPAN15 QSOX2 ITGB7 FCGR2B NFATC1 CROT LRP12 ADH7 LEP GBP1 NUCB2 GLT8D2 TMEM190 OMG CCN5 TNFSF12 CAPN2 CA10 IL17D PVR TOR1AIP1 ADH5 TEPSIN ASIP PBLD HEG1 CEACAM5 G6PD SERPINF1 CDA TNR IL36R SHBG MMP13 VIT GSTT2B ICOSLG EHD3 PKD2 CD101 GZMB SCUBE3 MYBPC2 CCL3L1 IFNGR1 MAN1A2 BCL2 NLGN4X ENGASE CHKB PSG4 SCO2 SPP1 GFER RAB31 MTRF1L PFKFB2 EBAG9 S100A11 ENTR1 CD5L HAPLN1 IGF1R CGA ANXA10 CD207 ITIH4 EBI3 PTGDS HDGF AGFG1 FNDC1 TNN CTSD PEAR1 PSAPL1 PGM1 PTGR3 INHBB LRRC25 SCARF2 CD55 DNAJB4 PTEN PAICS GLIPR1 NMRAL1 MSMB DPEP1 VAV1 PON3 ANGPT1 GPCPD1 ANGPTL1 MMP10 AMY1A TNFAIP3 ADAMTS16 IFNAR1 GLB1 BTC CRAT PTGR1 SPINK4 MMUT SPINK2 PLA2R1
Column: sfag389_supplemental_file.xlsx-S7_MR_all-Unnamed_2

Genes (1937): SCGB3A1 CEACAM21 CCND2 FGF23 IFI30 APOH ADAMTS4 SPTLC1 TOP2B CTSD FCN2 CFHR3 KLK1 ALCAM GP1BA STAMBPL1 LILRB5 STIM1 NEXN DLK1 C1QTNF1 HBZ MTUS1 SH3BGRL2 CD59 APMAP PPME1 FCGR2B INPP5B USP28 CLPS FNDC1 SCG2 CETN3 MFGE8 KYNU ASGR2 MAGED1 CD200R1 FAM20A KIT PTGDS PEBP1 SHBG EBI3 CLEC5A CAMP PAM VTI1A SFTPB KLRB1 SPINK7 SH3GLB2 ANXA2 CHRDL2 MIF VTN NPTXR HK2 SERPINA5 ENGASE FCRLB C1QTNF5 ANGPT2 IGDCC4 LDHB GP2 HDGF ERAP2 TCN1 OPHN1 MAN1A2 MYBPC2 ACADSB TPPP3 THBS4 USP8 GALNT2 OPLAH TGM2 SEMA4A ADAMTS8 CCDC134 APOL3 LGALS2 TCN2 SERPINA3 KRT19 PHPT1 VCPKMT DDI2 S100A11 CYTL1 CNTN4 TTF2 CTRB2 FAS PGLYRP1 ANKRD27 KRT18 KLK7 ATG4A IL34 MTRF1L SCGB3A2 TNFSF13 IL6R ACVRL1 EXTL1 SIL1 SMOC1 HHIP GBP2 LRP11 VPS26A ADAM15 TMEM132A KIR3DS1 ITGAV LRRC15 LUZP2 DNM1 TREML2 CD160 PRDX3 LGALS3BP APOA5 DPT LSAMP FUT5 IL10RA HGF ANPEP ADGRG1 ST3GAL1 IPCEF1 MGP CPXM2 ERAP1 LYPD3 PPT1 CNTFR FN1 LAMP1 IL15RA BMP10 C6orf58 GLIPR2 ENPP6 AGXT NECTIN2 ANG KRT20 IMMT GPR37 CNP CD8A BNIP3L TMEM25 PILRB CTSS NUDT16 LRIG1 IL7R PSAT1 TDP1 APOL1 TFPI2 AFP KLC1 GNPTG C2orf69 PSMB4 KLKB1 LCN15 ECHDC3 NT5C3A CD27 INHBC UBASH3B PRSS22 SNAP29 PLXNA4 CPE ERMAP PRR4 NT5E CTRB1 ECHS1 CHGB SIRPG MMP1 SERPINH1 BANK1 SIRT5 CST3 ADI1 PKDCC TNFRSF10B ENPEP BLNK GC DLK2 CCN4 SCRN1 GPIHBP1 HSPA2 LZIC AOC1 ITGB5 MYZAP EPHA4 TNFSF8 FSTL4 STX8 LILRA4 PTGES2 DDHD2 LY75 PPID CALB2 PLA2R1 HSP90B1 IFIT3 CHST11 EGFL6 HEG1 PCSK9 CEACAM5 TF TK1 NSFL1C M6PR GGPS1 IL18R1 ADA2 PEX14 TGM3 NDST1 NPHS1 TSPAN15 CCM2 PDCD6IP RSPO3 F10 TFF2 VAV3 CRYZ NTF3 SCUBE3 PNP LGALS8 RSPO1 TBCB SERPINB6 PCDH7 LGALS1 QPCT ADGRD1 P4HB SH2D1A KNG1 ENO2 PTPRZ1 THBS2 MAPK13 F9 PKP2 CADM3 ST6GAL1 OGN PRKG1 CREB3L4 SMPD1 NT5DC3 KRT5 DRC8 NELL2 ERO1B CD48 GSTT2B LRRTM4 COL3A1 C1QTNF3 KIR2DS4 RAB31 MOCS2 ARF4 ESM1 FAM13A COQ7 COL2A1 B4GALT1 IL27RA MANF ALDH3B1 PON2 DLL1 SPARCL1 CA1 MTHFSD CD74 NPL NUCB2 MASP1 LILRB2 TNC PCYOX1 SERPINB13 CD38 MAPK9 CHST12 FXN MME SPRY2 AMBN LZTFL1 PDCD1LG2 SEC31A TCEA2 PFKFB2 APEX1 ANGPT1 ALAD TNFRSF17 PRSS1 FKBP7 SNX8 EGFR CCS APOA1 PROK2 TEK TPI1 MSMB PEAR1 VCAM1 ADSS1 ENPP5 TSC22D1 PTPRB MTHFS PTK7 PCSK1 SNX9 SPACA5 MMP9 RCAN1 F5 GLA GAS1 GM2A NRP2 OTC DYNLL2 LAP3 RGMA TGM4 ETFA IL1RAP LGALS4 CCL15 SHMT1 FABP1 PVR ZP3 FGF5 TIMD4 PRKCSH IL17C LECT2 GNAS ZBP1 LOXL3 TREH CCL25 CTRL LIF CHI3L1 EPHX2 UMOD CRYZL1 CD28 DAPK2 ESS2 CES1 C1orf198 MYORG SERPINI2 SERPINA6 PTX3 SIGLEC5 FKBP5 NPPA ITGA11 IGFBP7 TPM4 AZU1 MBL2 MMUT PLA2G2A SERPINB5 CASP9 WFDC1 IQGAP2 NTM S100A6 SPINT1 PIK3AP1 SGSH PODXL CCL17 SUMF2 FGFBP2 PBLD S100A14 CEACAM19 IDO1 ANGPTL4 CGREF1 GRP GCHFR DNER IL36G NMI KLK14 AHSG PATE4 ST8SIA1 CD36 C1QA SIRPB1 F13B SYAP1 SERPINB1 NIT1 TSPAN8 RNASET2 PPP1R1A GFAP CLEC11A TMPRSS15 CC2D1A CDH17 CLINT1 APCS NRCAM TSPYL1 GSR GZMK TACC3 CXCL6 QSOX1 CFHR4 SRPX DPEP1 DAPP1 IGFBPL1 NFATC1 MRC1 TNFRSF9 OSCAR SULT1A3 TSTD1 BRAP NAAA SCO2 AHCY STK4 LDHA IL17RA LIPF TWF2 TSSC4 OCLN DKK3 FJX1 IDI2 FCRL6 VWF TCL1A CINP MGMT FER OLFML3 ACYP1 MZB1 IL33R TEX101 CD300C LGMN PROCR FES CBLN4 CPXM1 THBD EHD3 CFH BLMH CFP SORCS1 AMIGO1 PDCD1 LIFR TXNDC15 COLEC11 XRCC4 APOF LRRC25 CRYBB1 REG1A ERN1 SRA1 ADAM22 CTSO PSMB1 CRACR2A CALCB PDGFRA CHRDL1 CA2 S100P MERTK GCA NLGN4X RARRES2 FGFBP3 CHRD ENOX2 B4GALT2 AARSD1 SNUPN WWOX SOST FLII CXCL5 GRIK2 REG4 ITPA RRM2 FABP9 CD177 ARL2BP CARHSP1 GLB1 SAXO6 CHST15 ADA CNTN2 PTPN9 SGK3 HBEGF SPON1 F8 PSME1 CA6 EPHB4 SFRP1 CLEC12A SAA4 SLC27A4 TXNDC5 MANSC1 THPO TNFRSF13B SHH CNPY3 TAGLN2 CTF1 NTN1 CAPN2 CD5 DLG3 FKBP1B CXCL11 MYBPC1 GP6 GAS6 JUND TMEM9 THOP1 GMPR VTA1 SMTN LARGE1 SCLY LAMC2 LILRA2 DTX3 NUDT5 SF3B4 CD40LG SFTPD MGAT1 CSF3 CDHR5 CCT5 CAMKK1 CST5 HIBCH ACADM FUT3 REEP4 CEACAM6 CRYGD HPCAL1 GREM1 ADAMTS5 CDHR2 NCS1 MMP13 SPINK8 CALCOCO2 GLTPD2 ATRAID DKK1 DPP7 MAPRE1 BCAT1 LACRT APLP2 CLEC1B SAR1A ADH5 CRLF1 CD276 AXL EPS8L2 GZMB DNAJB4 ADAMTS15 ARG1 NLGN1 RAD23B CBLIF RSPO4 DKK4 NSF FABP4 MAPK12 OXCT1 GNMT TMPRSS11D GGH CHM PRSS2 NPNT EPGN PXDNL MAP2 PCSK2 RETN SIRPA UNC5B DNAJB14 TSG101 CD200 FOXO1 GHR RPL14 UBE2L6 ACE2 TLR4 LAMP2 FOLR3 KLK4 ADH6 HOMER2 CST2 HEXB APOB DNAJB6 CRTAC1 FLT4 BAIAP2 PIN4 SHPK IMPA1 IL10 DPY30 CPNE1 LCN2 NAGPA FASN ESD SERPINA9 TRAF2 IGFBP4 HAPLN4 CD22 PON1 LDLRAP1 KIAA1549L GALNT13 SLC4A1 PLXDC2 NAXE ERBB4 SMOC2 IFNGR1 IST1 MAP1LC3A PCDH1 RPA2 APOBR XXYLT1 LCT UROD ART4 SERPINB8 PF4V1 C1S PDHX CSRP1 PSG7 S100A7 TBC1D17 NCAM2 ASIP FBP1 GDNF CD226 CPVL ITGA2 KIR2DL4 CD2AP CCL16 DEFB104A ASAH2 GCLM CASS4 TAGLN KLK15 RNASE2 FAIM BCL2 DCBLD2 KAZALD1 POGLUT3 HSPG2 ERP29 NAPRT OAF TLR1 ENTPD6 ITIH4 BSG GDF15 CSGALNACT2 FCRL3 F2R ASPN EFNA1 SLC39A14 SARS2 SLIT2 CDKN1B GLIPR1 FAP CPA4 GLRX RAB22A MXRA8 ASAH1 PLXNB2 DNAJB9 GRPEL1 MYOM2 UBLCP1 WWP2 BDNF CFL2 CLU SNX15 PRTN3 WFDC5 S100A12 PTS CD207 TIGIT ACP5 PHEX QSOX2 CRYBB2 KLK10 NQO1 SNCG SLAMF8 PTPRK ISLR2 CGA TBC1D23 DARS2 NOG CRTAM HYAL1 GALNT16 PRND SDF2 DPP6 PLCG2 SERPINI1 CXCL9 HGD CRIP2 C1QC SNX2 GLRX3 SDHB CLEC4C ACAA1 LCP1 CD72 CD302 SULT2A1 BRSK2 DTYMK PSMD5 TFRC CHST4 CXCL12 LTBP3 CD83 FCRL1 CD14 ANGPTL1 ADAM8 CSF2 XPNPEP2 RAB11FIP3 PECR CCL14 VMO1 POF1B CD300A WIF1 ERI1 IL12B PAICS F2 USP15 TPK1 STX7 POSTN TRIM25 FCGR3A ADGRF5 CHL1 NCR1 CYRIB HS6ST1 CEL TBCE VEGFA SERPINE2 IL10RB LBP POGLUT1 SMAD3 TP53I3 NID1 NT5C PLXNA1 PIR APP VSIG10 SIGLEC6 GLT8D2 DCTPP1 ANXA10 ELANE NAGLU KCTD5 WASHC3 AGRN EDA2R LAYN ENAH HS6ST2 TNFRSF21 G6PD CEP170 AAMDC GPA33 RNF149 CRISP2 NNMT BMPER APBB1IP CCL3 PSG5 FCAMR SIGLEC7 CEACAM8 CDON TNFSF15 VSIG4 PKN3 NCAM1 SESTD1 RNPEP LYPLAL1 GPX7 IGF2R PGM1 TEPSIN GRHPR EMILIN3 ALKBH3 TEC CCL7 BIN1 MMP3 PILRA IL1R1 VEGFC GPCPD1 WFIKKN2 TEF ANKMY2 LPA DSG2 PROC PRDX6 AKR1B1 CCL11 HEXIM1 FURIN LRRC38 CFHR5 ADAMTS1 COL6A3 SORD AKR1A1 PSAPL1 MGAT2 MCF2L ARSB TTN IL11RA CACNB3 WFDC12 C4BPB ABLIM3 SERPINA7 TNFAIP8 SLITRK1 MPST NAGK IL20 MRC2 EVL MX1 CCL28 AKR7L SERPINB9 CLEC10A TAX1BP3 SLITRK3 METTL24 CCL3L1 LEPR MIA C1GALT1C1 NMT2 ADD1 ITGA6 GFRA1 CD101 DCLK1 TESC TLE5 THG1L LYZL2 LILRA5 GIMAP7 CLUL1 AGT PAMR1 SIGLEC12 RIPK2 RABEP1 LTBR TRIM5 SLAMF6 PPIL1 NID2 FLT3LG MAN1C1 PLAU NBL1 PDLIM1 ROR2 VTI1B THYN1 CA8 TARBP2 SERPINA11 F11 ANXA4 FAM3B NEGR1 PDGFRL MCEE TFF1 MMP10 LSP1 CHMP6 PMVK IFNLR1 KLRK1 GNLY TIRAP ARB2A LGALS9 ROR1 KDR FGFR2 CYB5A MEP1A CCL23 CREG1 IL12RB1 PPP1CC KLK13 HSDL2 ZPR1 LRTM2 GNPDA1 CCDC126 POLI AP2A2 CPPED1 PARP1 FAM234B APOBEC3G IGFBP6 CD7 BTD COL6A1 DSCAM MCEMP1 RAB2B MILR1 ITIH3 IDUA HIP1 GIT1 ACP6 RBPMS2 CDHR1 ROBO4 CCN5 PTEN PSMD9 MFAP4 ZYX PTPRN2 CHST9 CPTP PLCB2 CASP1 MUC2 SFRP4 PAEP LGALS3 ADAMTSL2 DNMBP VNN2 TGOLN2 DNPH1 CTSC ANXA5 CCL27 PSRC1 SPINT2 FGG LRRN1 IRAG1 CROT C6 CAPG DLL4 ARFIP1 MSMP LRPAP1 TAFA5 PLEKHA7 CLSTN2 SDK2 CTSE MAN2B2 ECI1 IL36R EGF ICAM1 ST8SIA6 SERPINF2 PPIE PRELP CSF1 ADAMTS13 TGFBI COMT NPTX1 SPRR3 RPL12 SCAMP3 RARRES1 PPA1 BCAN IGFLR1 PGLYRP4 EVA1C KIR2DL2 GFRAL POFUT3 PLSCR3 CHI3L2 PLCG1 NDE1 DNAJB12 ADAMTSL5 CPQ ECI2 HTN3 IL18RAP PTGFRN FGFR3 SLITRK5 F7 SIAE IL22RA1 GBP4 NFE2 APOE TOR1AIP1 RNF43 NUDT2 PREP PODXL2 EDA CANT1 IGFBP3 MDGA1 MST1 IGSF9 CA4 PTPRC CD300LF AGFG1 ULK3 ELOA ADGRE1 SEMA6B EDIL3 ASRGL1 CTSB AKT3 CD244 SWAP70 MCFD2 ADAM12 TLR2 ENO3 SIGLEC8 LGALSL HPGDS TNFAIP3 NELL1 VAMP8 IL20RA CST4 MANBA GGCT TNFRSF11A INHBB SPINK1 FBLN5 DUT CNTNAP2 ATXN10 RTN4IP1 TBCA BOC EPHB1 FOLR2 LGALS7 SHANK3 CADM1 ACAP2 SCARF1 STARD5 SMAD1 SEPTIN8 TNFRSF1B GRAP2 COL6A2 ABO NMB SAA1 CST7 FTCD RAB21 PDZD2 INSL3 PLAT SULT1A1 OBP2B MEGF11 AMY2B HGFAC GRN DTD1 S100A13 BOLA1 ICAM5 ACOX1 NECTIN4 PIP ARHGAP25 FKBP2 ADH7 LIPN PACS2 LCAT DCTD DNAJC21 ABHD14B KLHL41 GMPR2 FLRT2 PM20D1 AZGP1 GCKR TLL1 ALDH1A1 CPOX EDDM3B FCN3 MMP12 CRELD1 GLRX2 RAB6B MAMDC2 SLAMF1 PPP1R14D UXS1 AIF1L SBSN SUSD2 MYDGF RFESD AP3B1 CD55 ZG16B CBLN1 PECAM1 PRKCA GOLM1 IGFBP1 PRCP GSTA1 SPINT3 DSC2 UGT1A1 TREM1 GKN2 SUGP1 ACY3 RCN1 SRI PXN RET KYAT1 NPTX2 HAGH FAM171B ATP5IF1 PIANP IFNGR2 LEFTY2 ITIH2 PNLIPRP2 FIS1 VSIG10L PROS1 ARL3 SEZ6L SDSL KLK11 SFTPA2 ODAM CMC1 CRABP2 TNN FADD IBSP ANTXR2 ALDH3A1 RTP4 CNRIP1 ELMO1 VTCN1 MCAM IGLON5 MAX NFKB1 FAM3C BMP6 PDLIM7 ADGRE2 CCL8 INSL5 MGAT4B CRAT CD84 IGFBP2 PCDH12 MMP7 KPNA6 LAIR1 EGLN1 VWC2 SELPLG FCGR2A FGR CCL5 IL19 PAXX LRP4 FABP3 ATXN3 SEMA5A COCH TXNL4B KLK12 IGSF8 SV2A MAPK8 PRXL2A CLEC4A CDC27 ACYP2 CDH1 ACE CTSV PPCS FOXO3 RBP5 LILRA3 CAT FGFBP1 CD4 XG VEGFD ISOC1 IL1RN FTL IGHMBP2 CRYM SPP1 NUB1 PDGFRB WFIKKN1 RTN4R ADGRB3 PENK IRF3 HTRA1 CDH2 MARCO STAB2 KCNAB2 SIGLEC9 HSBP1 ENTPD5 ITGB6 LAMA4 PGLYRP2 PTHLH OLFM2 AMIGO2 CLEC6A THSD1 SPOCK2 CTSZ YOD1 ACP1 GFRA2 ADH1A ECH1 CD6 IDS BST1 CCL18 UGT1A6 EDAR TES OXT PDGFD IGSF21 BPIFA2 PSME2 RNASE1 TGFB2 ST6GALNAC6 EIF1AD EFNA3 SOD3 HADH SERPINB4 A4GNT RECK EBAG9 INSR CFI SYTL4 KLB HBQ1 LCN1 BTC CLN5 PTN LRRC37A2 RASSF2 ADAMTS16 IL2RB WFDC2 FRZB PKD2 ITIH5 SAT2 RELT MPG PSG1 H6PD CEBPB PLA2G1B EPPK1 PPP2R5A TBCC GATM EIF2AK3 DBNL LAG3 A2ML1 PEPD FHIT PRSS27 SIGLEC1 B3GNT8 LILRB1 CCN2 PLEKHA1 PRSS57 LTBP2 B3GLCT APOD ADGRG2 SERPINA4 CTBS PLTP MTIF3 CCDC80 GALP ARSA CPB2 FSHB CCL20 CCL22 EPHA2 LAIR2 CRADD HEXIM2 ASPH CA3 CST1 IGLL1 ENG TACSTD2 GZMH LRP12 SBDS PLA2G12B ITGB2 LYVE1 SMAP1 HAVCR2 HTATIP2 SPATA20 FCGR3B CLIC5 IDI1 NOS1 LPO C3 AOC3 PDLIM4 NQO2 BLVRA VSTM2L HP CPM MINDY1 COMP ITIH1 FCRL4 OMG EIF2AK2 PLAUR CDH5 POLM PTPRS UNC5D S100A2 DCN NMRK1 CD274 DKKL1 SELP HEBP1 AK1 B3GALT6 HRG BPIFB2 TMEM132D RBP1 ACAT2 SELL FGF2 LY6D FCRL2 DNAJC6 ZBTB16 SNX1 NHERF2 BDH2 STC2 SIGLEC10 CTSF IL1R2 CNTN5 DIPK2B ALDOC CNTN1 ICAM4 LYZ CXCL1 MET SEMA7A IL31RA WASF1 RABGAP1L IGF1R BPNT2 PPA2 KYAT3 ADM PCOLCE SERPINF1 MUC16 CASP3 PCBP2 HDHD3 TNFSF13B CNDP1 AGR2 TNFRSF11B AOC2 UBE2F MAPKAPK2 ECM1 GGACT GSTP1 ENTR1 TMED8 AHNAK FCN1 PHACTR2 CCN3 ITGB7 PMM2 SERPING1 PSG4 CCL13 GLCE RPE VSIG2 REG3G NTRK3 SDC1 CILP FXYD5 ACADVL OSMR IL13RA1 MEPE VIT GSTZ1 TGFBR1 RRM2B CD79B NAP1L4 PDLIM5 CCDC50 CSPG4 SEZ6L2 SVEP1 RNASE4 FOXJ3 DEFA5 FUT8 AKR7A2 CELA2A NPDC1 BMP7 CXCL13 NFKBIE LHB PGLYRP3 SH3BP2 FBP2 RBP7 UPP1 S100A16 NFASC CD209 SEPSECS NEO1 FCRL5 REXO2 C2CD2L NOS2 HAVCR1 MAGI2 CNPY4 RGMB SEL1L PCSK7 ALDH5A1 CHKB BPHL EPHA1 IFNL1 MINPP1 PFKM ARHGAP45 BGN LY96 LXN ACRV1 CA5A C7 NUCB1 SLITRK2 TPST2 LEAP2 CDH6 MATN4 CPZ LAMB1 CD5L SERPINA12 ENPP7 RPS6KA1 NT5C3B COL5A1 MMP8 PNLIPRP1 VSIR MARK3 TAPBPL CLMP MYOC EHBP1 TNFSF14 SRL HNMT FAM3D BCAM ARL4D CDNF DPP4 ADIPOQ VSNL1 GUK1 PDIA5 ARHGEF25 CA11 SPINK6 UROS TNFRSF6B ISG15 ANXA11 FABP2 KL ACRBP TNR PSTPIP2 LTA4H ROBO1 JPT2 FASLG NME2 ACHE FCAR UBXN2B CPLX1 CRISPLD2 CSF2RB REG1B PI3 MDK PTGR1 TMEM190 NFU1 VWC2L SCGN BCL2L15 PRSS53 GAA LEP GPR158 SDCCAG8 FABP5 RLN2 TIMP2 ANXA1 STXBP1 DBI MDH1 FKBP4 SCARF2 SAA2 TNFRSF1A SSC4D SNX18 CPN2 PRG2 ENTPD2 DDT PZP TMEM132B KLRD1 ALPG GFUS NETO1 CD93 CPB1 SPINK4 KIRREL2 IFI16 VAV1 FLT3 MPO CNTNAP4 SUSD5 RGS18 DTD2 FCER1A FCER2 FAH SLITRK6 LYAR CHGA TRIM3 PTPRM ACAN IL12A NTNG1 SMPDL3A EGFLAM MYOM3 IL17D UCMA SEMA3G ATRN EPHA10 EVI5 CDCP1 VIM IL22 CD109 PLAAT2 FARSA EDN1 FLRT3 GPR15LG C5 TYMP PLXNC1 TRDMT1 PRTFDC1 CD33 CA13 B3GNT2 PPP1R14A OGA PCDH9 COMMD1 GSTO1 ANXA7 RNASE3 FCMR CFD PTGR3 CLEC4D IL18 SECTM1 S100G C1QTNF9 PADI2 ADH4 IL6ST SCARB2 STAT3 RNASE10 PLEK TDRKH YWHAB KITLG SPINK2 NPW PADI4 IGFBP5 SLAMF7 C8G ITGAX NPPB S100A4 GPNMB FH FABP6 UGDH CYB5D2 C1QL2 CEACAM20 TTL CD58 NT5M NCAN VWA1 PCNP TIMP4 SYK MXRA7 B4GALT6 HSD17B14 GPC5 NAPG CLGN HPSE DRAXIN EFEMP1 PROK1 CELSR2 IVD C1orf116 RAB1A CYB5R2 MATN2 PSAP TNFAIP6 PON3 PIGR SEMA3C ITPKA AMOTL2 CNTN3 SERPINA1 CA10 AKR1C4 NADK SAMD9L POR TNFSF12 METAP1 IL16 RRM1 PLXNB3 COL10A1 HS6ST3 ADAMTSL1 CIT AMY2A RNASE6 ADH1C CCL21 LYSMD3 AXIN1 MAPRE2 DNAJB1 FSTL1 CR2 EPB41 CMPK1 PHLDB1 GPC1 MPPED2 HAPLN1 FGL1 SUMO3 TIMP3 MUC13 CASP8 NMRAL1 NRP1 SMARCA2 CDA HS3ST3B1 IL5RA LILRB3 C1R GALNT3 HDGFL3 CD46 VOPP1 B3GNT7 GBP1 ARRB1 GCNT1 CCNH HMOX2 DCC KLK3 PRAP1 DSG3 EPO PPIC GFER KLK8 SEMA3E MANSC4 PXDN EFNB2 CRNN
Column: sfag389_supplemental_file.xlsx-S8_Proteome_FinnGen-Unnamed_2

Genes (119): SCARF2 S100A2 FKBP4 SMOC1 CAT CA2 FAM13A DKK4 DNAJB12 CXCL1 CASS4 CD58 TNFSF14 FAH MMUT LEPR CHGB VSIR SFTPA2 S100A4 CLEC10A CCL15 ALDH3A1 TCN2 CSPG4 MASP1 ACHE CLEC5A AKT3 LILRA2 COLEC11 CCL20 SGSH ADAM8 B4GALT2 CNTNAP2 CCDC126 FOXJ3 STK4 PON2 F2 IL22RA1 PTK7 BST1 TIGIT TCN1 PDCD1LG2 B3GLCT POSTN GBP1 NRCAM FCGR2A LSAMP GRAP2 SIRT5 CA1 CFI ADAMTSL2 SUSD5 IL1R2 LGALS2 SULT1A1 FAM3B ANG SNUPN TMEM9 UGDH SMAD3 EBI3 NDST1 GCKR REG3G GNPTG PMVK GP1BA GIT1 ADGRE2 UCMA ARHGAP25 RIPK2 SULT1A3 PTGR3 ADH1C OCLN CD276 PDGFD FLRT3 ENTPD2 PDZD2 RBP5 RRM2B CEL TMPRSS11D TNFAIP3 ASGR2 TNFRSF21 SULT2A1 VIM LILRB5 CCL8 TEX101 CETN3 LPO THBS2 CEACAM20 SERPINA6 ARF4 APOBEC3G BRSK2 NFKBIE JPT2 DCTPP1 TCEA2 DPEP1 IGF1R TRIM3 CCL7 CEBPB TGFBR1
Column: sfag389_supplemental_file.xlsx-S9_Replication-Unnamed_2

Paper: PMC13748872 (part 2 of 3)
